Paper: PMC11833490
Gene lists read by software from the paper's tables and supplementary files (Rummagene). Names were converted to human gene symbols, whatever the organism studied; row order is not kept.

Column: ioae168.nxml-Table_1-Unnamed_0
Genes (5): CCNA2 CCNB1 CCND1 CCNE1 PCNA

Column: supplementary_table_2_ioae168.docx-0-Genes
Genes (13): BAX BCL2 CASP3 CASP8 CASP9 CCNA2 CCNB1 CCND1 CCNE1 GAPDH INSR PCNA TP53
